Paper: PMC12096862
Source: Rummagene, which extracts columns of genes from supplementary tables. Genes are given as human symbols even where the study used another organism, and not in the table's order.

Column: jocgp-19-1-28.nxml-Table_1-Unnamed_0
Genes (5): CNR1, CNR2, GPR18, GPR55, TRPV1

Column: jocgp-19-1-28.nxml-Table_3-Unnamed_0
Genes (5): ABHD6, FAAH, MGLL, NAAA, NAPEPLD
